Paper: PMC9413180
Gene lists read by software from the paper's tables and supplementary files (Rummagene). Names were converted to human gene symbols, whatever the organism studied; row order is not kept.

Column: jitc-2022-004832supp007.xlsx-工作表1-Supplementary_table_6_List_of_the_inflammasome-related_genes_and_EMT_genes_for_Visium_spatial_transcriptomic_analysis
Genes (40): IL18, NFKB1, IL33R, CARD8, NLRP3, SUGT1, TLR1, MEFV, TNF, NLRC4, NAIP, IFI16, NFKB2, CASP7, TXNIP, APP, PSTPIP1, HSP90AB1, NLRP2, NLRP7, CASP1, CASP4, AIM2, BCL2, TLR7, NLRC5, TXN, PYCARD, NLRP6, TOLLIP, NFKBIA, CASP8, PANX1, TNFAIP3, IL1B, NLRP1, NLRP12, P2RX7, BCL2L1, RELA

Column: jitc-2022-004832supp007.xlsx-工作表1-Unnamed_1
Genes (41): HSP90AB1, NLRC5, TNFAIP3, CARD8, NLRC4, PANX1, NLRP12, NFKB2, NLRP6, NFKBIA, NLRP2, APP, IL33R, MEFV, TOLLIP, PYCARD, BCL2, P2RX7, TNF, CASP7, IL18, TLR7, CASP8, AIM2, TXNIP, IL1B, NAIP, TXN, PSTPIP1, NFKB1, NLRP1, RELA, IFI16, NLRP7, SUGT1, NLRP3, ID1, TLR1, CASP4, CASP1, BCL2L1

Column: jitc-2022-004832supp007.xlsx-工作表1-Unnamed_4
Genes (13): SOX10, FOXC2, TWIST1, MMP3, VIM, MMP2, SNAI1, CDH2, MMP9, GSC, FN1, ITGB6, SNAI2

Column: jitc-2022-004832supp007.xlsx-工作表1-Unnamed_5
Genes (14): SNAI1, MMP9, VIM, FN1, FOXC2, TWIST1, CDH2, MMP2, SNAI2, SOX10, GSC, ITGB6, ID1, MMP3
